Source: Rummagene, which extracts columns of genes from supplementary tables. Genes are given as human symbols even where the study used another organism, and not in the table's order.

Genes (8): BCL2, CCNE2, CDC25A, CDK2, E2F1, E2F3, GMNN, SIRT1
Column: 41598_2019_Article_41472.nxml--Gene
Caption: sites were calculated by miRWalk v2.0 software in entire gene sequences with data from **1**  Description of the selected miR-449-family target genes and their interactionsCDC25ASIRT1GMNNBCL2CDK2E2F1E2F3CCNE2

Paper: PMC6441107
